Paper: PMC8496106
Source: Rummagene, which extracts columns of genes from supplementary tables. Genes are given as human symbols even where the study used another organism, and not in the table's order.

Column: 13059_2021_2494_MOESM8_ESM.csv--Gene
Caption: was conducted on equal volumes (3 μl) of each fraction using SuperScript III (Invitrogen 1**8**)  Additional file 8: Table S7. qPCR primer sequences
Genes (12): POLR3E, LGALSL, CASP6, INTS7, HDHD3, AMD1, MED14, GIT1, POLB, DENR, PRICKLE1, DAB2
